Paper: PMC9673110
Gene lists read by software from the paper's tables and supplementary files (Rummagene). Names were converted to human gene symbols, whatever the organism studied; row order is not kept.

Column: main.nxml--Gene
Caption: overlapping genes (CCDC149, DHX15, KCNIP4, LDB2, NSG1, PACRGL, RBPJ, RPS6KA5, SEPSECS, SLIT2, and ZBTB49; **Table 1**)  The 11 positively selected genes were identified and shared in two comparisonsCCDC149DHX15KCNIP4LDB2NSG1PACRGLRBPJSEPSECSSLIT2ZBTB49RPS6KA5
Genes (11): LDB2, SLIT2, NSG1, RBPJ, DHX15, SEPSECS, PACRGL, CCDC149, KCNIP4, ZBTB49, RPS6KA5

Column: mmc1.docx-6-Gene
Genes (127): OTOP1, TXNDC11, VCAM1, RPS6KA5, KIT, POLR2C, ANGPT1, ZBTB49, PCLO, ZC3H7A, MRPS5, CDC45, PPIL2, SAMM50, ESR1, TECRL, PPARGC1A, SEPSECS, STX18, GORAB, CCDC170, CCDC93, GLI3, GABRA3, LCOR, ADGB, EPYC, HS3ST1, ABCB7, PHF21B, RBFOX1, KCNIP4, LITAF, ANOS1, UTRN, LUM, USP13, NOAZFP, KDR, KCNT2, HIRA, PPM1F, PIBF1, ZBTB43, TAPT1, FBXW7, DHX15, MAL, MRTFB, GJA8, ADCY5, DIAPH2, ACRV1, MRPS18A, PDE8A, CLOCK, ARHGAP8, ADAM22, CC2D2A, YPEL1, CADM2, SZT2, FBXL5, CSRNP3, EPCIP, DPP10, SRF, LIPH, DISP2, PNPLA4, TRPM7, CTSD, NSG1, BFAR, MAP2K6, SAMSN1, KIFAP3, SRD5A3, INPP4B, GNRH1, AXIN1, ADCY8, OSTM1, CCDC149, CACNA2D3, RCSD1, PDZK1, AP4S1, PACRGL, DCN, MPPED1, CACNA1C, HECTD1, CHMP2B, UPRT, SLIT2, TMEM128, PCDH20, SLC2A9, F13B, NCKAP1, SLC10A1, MAP9, CFH, PNPLA2, DRC9, CD200R1, TNS3, GPC6, VIP, PARN, RBM11, RO60, KCTD9, LDB2, PTK7, BBS9, DCPH1, NRIP1, SYNE1, SULT4A1, HSPA13, NAV3, UFD1, DBI, KERA, ENTPD6

Column: mmc1.docx-7-Gene
Genes (127): FBXL5, TMEM242, NRIP1, RCOR1, MTA2, GTF3C1, IL1RAPL1, AGBL4, SLC2A9, KITLG, ACYP2, DHX15, PDIA5, STX1A, DRC9, PIBF1, INPP4A, SAMM50, GORAB, KCNIP4, SOD3, DISP2, HSPA13, G3BP2, INTS1, PPARGC1A, VIP, C1QTNF7, MRPS18A, SERPINI1, PRRX1, LRRIQ1, ALX1, HIRA, DNAJC30, ATIC, TNFRSF17, PACRGL, SLC6A15, PNPLA2, AFF1, LIPH, SPTBN1, WWC3, NSG1, PTGFRN, ZBTB49, VAMP7, NOL10, TMTC3, TCF20, SAMSN1, VIRMA, PHB1, HEATR6, ARHGAP8, GABRA2, SEPSECS, ADCY5, RAD54B, ARIH2, PCNT, MAP3K21, MTRF1L, PDE1A, SYNE1, TMEM184A, CCDC149, TAPT1, GJA8, LDB2, FBXO5, PDZK1, DRD4, KALRN, NTS, LRP2, CDV3, MYH11, LRP1B, L3MBTL3, CD200R1, PHF21B, MPPED1, PREX2, SLIT2, PNPLA4, RBM11, MGAT4C, KIFAP3, PTPN3, SETD3, MRAS, SULT4A1, LARGE1, FSHR, RPS6KA5, EDNRB, ADAM23, KATNIP, MAFK, SLC8A1, PPIL2, SPARCL1, MAP3K2, ZNF652, ANOS1, PSMG3, AREG, NEDD9, RASSF9, TTLL5, MICALL2, BAZ1A, ESR1, PPP1R9A, SHISA9, SENP6, TTC6, ARFGEF3, CIBAR1, ADGB, FNIP2, MYH3, POLR1D, TMEM132D, SNX29
